Paper: PMC9263655 (part 3 of 3)
Gene lists read by software from the paper's tables and supplementary files (Rummagene). Names were converted to human gene symbols, whatever the organism studied; row order is not kept.

Column: mmc3.xlsx-FP671120_4-Prediction_catRAPID
Caption: Supplementary data 3
Genes (492): TOP2A FBLN2 TOP2B DNMT1 P3H3 BAZ1A LRRIQ1 SHOC1 UBR1 TOPBP1 PCGF6 BCORL1 CYB5R5 DIPK1C NWD1 TRAK1 ZFYVE9 SHANK2 KCNH8 ARHGAP31 FOXD1 NAIP TECPR2 CTTNBP2 PABPN1 EEA1 DCAF8L2 TRAPPC8 KCNA6 AFAP1 NUP155 CCDC180 DUOX2 NISCH ATP1B4 MAGI1 GRWD1 AQR PEG3 SAMD9L DCAF1 PRG4 GLI2 TMEM94 KIF3B TRIM26 SLIT1 CFAP74 RAPGEF2 PPP6R1 ARHGEF28 PLEKHG1 ABCF1 WAPL LMTK3 ANKRD50 ANKRD30A SUPT5H LMTK2 TMEM131L CHGA ABCA5 BCAN CARD11 RALGAPB FAM135B ERCC6 MYO5C DLC1 POGZ KDM5B SLC4A1AP ADGRF5 CFTR PHLDB1 RPRD2 TIMELESS IFT172 ARHGAP35 MET KDM5D ARAP1 ABCA10 NKTR KDM5C ZNF608 ITGAE HFM1 CDK13 MYOM3 VWDE ARHGAP5 KANK1 CROCC2 URB2 YEATS2 RSF1 MRC2 NCOA1 PIK3C2B TRIM52 MAP3K1 ARHGEF12 ADGRB3 PTPRM SYNJ2 ATP7A PTCH1 ABCC3 STAC3 ZMYM3 KNDC1 NPM1 CEP170 CFDP1 SIGLEC1 RIMBP3C GPRASP1 SIRT1 MED14 NPAT CLIP1 AMOTL2 PLEKHD1 CHMP7 ABCA6 MSH6 JPH4 KDM4F MTCL2 MAST1 GEMIN5 PLB1 CLTC MROH2A PREX2 ARHGEF11 C3 A2M RIMBP3B COL17A1 SYCP2 PBRM1 FRMPD1 FMN1 KANK4 BLTP3A VGF GRIN2A GGT6 NCAPD3 STAG3 RAD54L2 BIVM-ERCC5 CD109 TONSL PZP DIP2B ZNF518A MYT1L CARMIL2 DNAJC5B EFCAB5 WRN HECW2 ANKLE2 KIF27 CAMSAP1 MYO3A LRRC9 ROBO2 SLC26A8 CUX2 TSPOAP1 SCAF11 CUX1 PLCH2 NEURL4 DROSHA FANCD2 SAFB2 UNC13A KIF1B DISP1 FAM50A PLEKHH2 MYOM2 SPATA31D1 UGGT2 RRBP1 RAPGEF6 CCDC18 ARMH4 POLR1A KIF14 ZNF644 DAPK1 MBD5 ARAP3 BTBD8 PDS5B ANKRD30B OSCAR TBX22 NEUROD1 ADGRL2 APLP2 RIMS2 SETBP1 WDR62 NBPF1 PRX BAZ1B HECW1 CLSPN CHD1 CEP164 ADAMTS13 SIN3A PTPRT DNAJC5 AEBP2 PIK3R4 ABCA9 TRH FHOD3 CCNB3 PPARGC1B RNF17 RGL3 CFAP65 SETD1A ZFYVE16 KIAA0586 ASXL1 BICRA UGGT1 RIMS1 SHROOM2 PPL CECR2 GRIN2B ABCC5 POLA1 CLASP1 ARID3C NACAD PTPRK PLA2R1 KIF21B STK26 CC2D2A ADAMTS12 MROH1 KDM5A CDK11A CSRNP3 SCAPER PPRC1 EHMT2 EIF4G2 MPHOSPH9 AKNA DIP2C ZMYM4 DIP2A PREX1 CUL7 CADPS SMARCA4 KIF15 CCDC141 EID1 SNAPC4 PRAG1 VPS8 TUT4 SPAG9 DNMBP CHD2 RAPGEF3 KIDINS220 PPP1R15A NOS1 KIAA1210 PROSER2 DHX29 CEBPA FBXO31 ERICH3 THEMIS MAP3K4 MROH2B CFAP70 CCDC144A ZC3H13 KIF13A HNRNPUL2 HNRNPM ABCC2 EPRS1 ROCK2 ABCA8 NRXN1 TSPY10 KATNIP FANCA CEMIP2 SPATA31E1 TET3 RPGRIP1L XRN1 LTK FGD6 CNTLN NES TSPY4 ABCC1 CDC42BPA SLC52A1 DHX57 CCER1 PRAM1 EIF2AK4 IQGAP1 EFCAB6 NPHP4 MAGI2 EIF4G1 ATAD2B IFT140 TEX14 WASHC2C TRPM1 PCF11 ASXL2 ACIN1 NCKAP5L UACA CASKIN1 NBPF8 LTBP4 TRO ARHGEF5 HMGXB3 IDI1 MAGI3 DCAF11 CERK IQGAP3 C14orf93 KIF21A SETD5 ZNF777 FAM135A DRC8 ABCC9 SCRIB SKIC3 GOLGA3 ZNF142 WDR97 RANGAP1 SPHKAP WIZ INO80 ADGB L3MBTL2 CLTCL1 PIK3C2G RSPH4A RUSC2 CAMSAP2 TDRD9 ESF1 A2ML1 PRDM15 GCC2 LAMC3 THOC2 SENP3 FHAD1 ADCY10 HSPA2 TUT7 NUP153 RB1CC1 ATP10A USP47 PTPRG PRDM2 ZEB1 ALK DEPDC5 DENND4B ADGRL1 FYCO1 NCOA3 TRIM41 MLH3 MTUS2 EHBP1L1 CEP152 TCOF1 ZNF335 UNC13B ABCC11 ERCC6L2 NEXMIF TARBP1 PKD2 NUTM2D STRC GAPVD1 TXNDC2 ADAMTSL3 CARMIL1 ABCC8 ADGRB1 FAM9A MYO5B PTPN23 TTBK1 UBTF TRPM2 NEO1 ARHGAP23 SMARCA2 MYO15B KDM2A MAPKBP1 TIAM1 POGK IQGAP2 CPS1 TMEM132E RICTOR NCOA2 TNIK WDR7 RERE MLEC MADD SYNM ZNF326 CHIC2 LAMC1 PTPRU CEP162 ABCC10 ROCK1 YTHDC2 HRC CPAP MIA2 EIF3A CEP170B ARHGEF40 AGL IGF1R NUP160 LRRC7 CCDC88B HDGF CDC42BPB SUPT6H SYNJ1 SLC24A1 KDM6B CHIC1 PLXNC1 GPATCH8 CFAP43 RIMBP3 RAB3GAP2 SAMD9 ATP10B SHROOM4 ITSN2 LRPPRC EIF4G3 FGD5 ERBIN BLTP3B PLPPR3 NRXN3 ARID4B TNR RBM33 NLRP1 SETD1B DMRT2

Column: mmc3.xlsx-LINC00317-Prediction_catRAPID
Caption: Supplementary data 3
Genes (487): ADRA2B KDM2A PCDHB15 FARP1 TTLL13 NOAZFP ZRANB1 HMX1 PPP1R15B DPYSL4 REM2 NUTM2B NUBP1 TULP1 FOXD4L1 PELP1 FNBP4 ATN1 VGF PLCB2 NCKAP5L P3H3 FAM117A ZBTB22 AK7 GOLGA2 ARHGEF1 NUDT7 SOCS7 MKRN3 SLC4A5 FDX1 PSEN2 HELB RIMBP2 TUSC1 SPINK5 GPBP1L1 CADPS2 USP46 LMOD2 FUT2 PRKCSH PLEKHG3 MTMR2 SSTR3 SLC39A7 MLLT3 STK24 HOXD11 GJD4 MDM2 PHF23 FXR2 RFC5 IFT38 ZNF467 SPDYE4 IRX5 SLC24A1 GPR153 RBM33 ZBTB47 CNKSR2 EVX2 OSCAR EPAS1 SEMA3E CHIC1 PKD2 PPP4R3B SENP3 SMYD5 GIGYF2 PAK3 SPOCK2 RBM42 RIOK3 SUPT5H TBC1D12 SPDYE6 SPDYE5 WASHC4 TSKS C7 PROM2 PTPRE LIMD1 GUCA2A POM121C PDIA4 NLRP6 CSRNP3 TSHZ2 TIE1 ZDHHC16 EN1 TTLL12 TMEM92 ADGRG1 RCCD1 WDR70 COG6 PRIM1 POLR3E RGL2 HOXA2 FBXO22 HAX1 SP7 ARID3C RDH13 MYSM1 EYA1 TRPC6 NUTM2F POTED DCAF8L2 PLPPR3 CCDC61 PTGDR ABL2 FBXO3 LARP6 TSPYL2 ZMYND10 KCNA4 COLQ MICALL2 CD44 POTEI ATP1B4 BCLAF1 GJA5 PITPNM1 NPM3 BANK1 DSG2 SWT1 HAP1 CABP2 TPRN RIC3 GPHN FBXO31 GRWD1 PROSER2 ZC3H15 CCDC97 NBPF26 ONECUT3 PSD GRIPAP1 GNL3 GCGR EHMT2 GDPD2 PROX2 RTL5 MAP3K7 SCUBE2 GLMN FOXK1 PHF8 ARMH4 KIF12 INKA1 TBC1D2B ATF5 RBM26 MCM6 PRM3 FBXW7 SEC24B C3orf80 RNF40 HNRNPUL2 SAMD1 MYCN NCBP3 TRH AMER1 ZMYND15 RABGEF1 CRISPLD2 MAPK8IP2 CSPP1 KHSRP ZNF692 HOXB1 SPDYE16 SPRYD3 POTEJ ECM2 MINK1 APLP2 EVI5 ASTL TRIM35 SERPINA10 RBM46 CTDSPL2 C1QBP POTEH DNAJC5B SLC34A2 MS4A1 AKT1S1 RSBN1L CREBZF NUTM2A DPY19L2 ZBTB7C ERICH6 AEBP2 ZNF579 PYGB ZBTB3 FECH NDUFB9 MIER1 ZFP91 GOPC IER5L APBB1 HOMEZ CHRM1 NDUFV2 ZBTB12 GABBR2 KDM4C WWC1 SULF1 KCNV2 C6orf132 TMEM259 BRPF1 L3MBTL3 PACS2 POLA2 TRAIP GASK1A EFCAB3 GSE1 RNF39 PPP1R3G TAOK2 TBC1D2 CFH KCNH8 OXER1 UBTF E2F4 SGIP1 DDRGK1 TATDN2 PROCA1 FAM217B BMP2K CERK FOXD1 PDCD7 RNF25 SEPTIN9 CAMK2B EIF2AK3 PPP6R1 IRF6 PLCD3 MSH5 CDHR5 FCHSD2 PIAS4 SLC75A1 HS6ST3 GPIHBP1 POTEF MAP3K13 ZNF777 DNAJB2 PCDHGC3 SOX12 TSR1 NKX1-1 TIMELESS TMEM134 PCMTD1 KDM4A PCDHB13 DNAJC5 PXYLP1 PNMA3 CFAP44 C2orf72 RTN4 VARS2 HOXB3 ARHGAP33 ILDR1 PLPP6 ATMIN TYW1B PHOX2B HRC FOSB COL9A1 PIP4P2 SLC10A3 PPP1R15A CIZ1 PRKAR2A NUTM1 BCL2L12 ARIH1 FBLN2 PLSCR2 GTF3C3 PDIA6 LILRB3 RBM27 SPIRE2 ANO8 DDX27 MAMSTR ADAM33 RELCH DSG3 IL27 SSUH2 SLC24A3 PHF12 SLC4A1AP GRXCR2 POTEB2 CALR3 ABCB7 SNRK DCAF8 CFAP20DC VSIG10 CCDC82 ZBED2 KRI1 C19orf67 TMEM121B OAT PDAP1 METTL3 TSC1 NEUROD2 TMEM106C FKBP8 TMC2 SPTLC1 PCDHGA4 STAG3 MAP2K5 TRAK2 QPCT TTC13 C1orf115 BCAN DHX30 ZNF710 HIC1 SNPH PCDHGA10 PLEKHG5 KLHL34 CD46 OSBP SLC4A2 HDGF GPCPD1 ARID3A SLC4A3 CLCN1 DAXX SPDYE1 SLAIN1 GTPBP6 FLII AP1G2 JPH4 PTCD2 NUDT18 ARSI IFNLR1 GNPAT MTMR14 TESPA1 UPF1 CABLES1 IFNL1 ARMH2 SPDYE2B KDM4F PTGER2 PDE4D TRIM6-TRIM34 DCBLD2 CLEC11A PDE4A SLF2 FAM161A HLA-C MS4A3 PABPN1 REPIN1 DCAF8L1 ZSWIM6 RSPH6A PPP1R37 PAXIP1 BOLA1 ARX SKIC2 GALR2 TRIM66 POM121 SPDYE2 CACNB1 ERBB3 PPP2R2D USP17L8 IRF5 RAD21 MFRP RASEF NUTM2E PPP4R3C KCNK17 LHX6 VASP CHGA CHRDL2 ZNF316 KIF3C MS4A4A CAPN15 CDCA7L ZBTB4 TRIM26 NPM1 BCL11B BEGAIN GPR37 RPL17-C18orf32 DMRT2 SH3D19 MAP3K9 STK25 EMILIN3 OCEL1 RNF216 DOK7 PRSS12 TMEM132A PHF14 PRR29 CLK2 PODXL2 CHADL ZNF219 BBX TSLIG3C NUTM2D PCDHB8 NPDC1 PRPF38B RSPH4A PSEN1 PARP9 METRN NLRP7 MNX1 PADI6 PLCG2 SCAF1 DIXDC1 NBR1 ZNF454 CLCN6 CCDC102A TMUB1 TRIM41 AMHR2

Column: mmc3.xlsx-Z93241_1-Prediction_catRAPID
Caption: Supplementary data 3
Genes (492): DENND4B UNC13A ZNF335 SAMD9 MAGI1 DROSHA LMTK2 PRAG1 RIMBP3B LRRC9 NRXN3 MLH3 SENP3 CHGA DCAF11 KDM2A SMARCA2 IGF1R GLI2 WAPL PIK3C2G PIK3R4 SKIC3 KDM5D PCGF6 ERICH3 TUT7 PLEKHD1 CDK13 ADGRF5 TSPY10 MAGI2 WRN EIF2AK4 NISCH ROBO1 FGD6 RUSC2 FBXO41 NPHP4 CFDP1 KIF13A DEPDC5 ABCC9 SIN3A PBRM1 POGK DIP2C FHAD1 ABCC3 RAPGEF3 EHBP1L1 RBM33 KNDC1 TDRD9 SETBP1 RAD54L2 UACA TARBP1 KIF3B PPL DHX29 KCNA6 PLB1 GPATCH8 PPP6R1 STAC3 C19orf44 CFAP74 POLA1 SCAF1 HECW1 SETD5 LAMC1 SETD1B L3MBTL2 KIDINS220 STK26 MYO5C FBLN2 PHLDB1 ALK LRPPRC CCDC144A CLTCL1 BCORL1 TSPOAP1 BLTP3B PLEKHH2 PRDM2 ABCA9 CLASP1 TET3 FAM50A ZMYM3 RPRD2 TOP2B CD109 PTPRM CEP162 KANK4 MYT1L ABCA5 NUTM2D VPS8 ARAP1 AMOTL2 IDI1 C3 BIVM-ERCC5 TBX22 IFT140 IQSEC2 COL17A1 SETD1A ATP10A MROH2B STRC TRAK1 ARHGEF11 RAB3GAP2 ADAMTS13 KIF27 NUP153 PCF11 NES DCC YEATS2 ZNF644 MAP3K1 ATP10B ZNF142 ADGRL1 INO80 ARHGAP5 GAPVD1 ARHGEF40 KDM6B TXNDC2 XRN1 PTCH1 TNIK KDM4F CDC42BPB MST1R ZMYM4 NKTR RERE NUP160 PRDM15 DIP2B BAZ1B SYNM TEX14 HMGXB3 FYCO1 HSPA2 SPAG9 PTPRK CEP170B CADPS2 RNF17 MED14 MTUS2 WDR7 ARAP3 CHD1 WDR62 P3H3 FANCD2 RPGRIP1L NALCN ABCF1 FRMPD1 CCDC141 ASXL1 ABCC1 PLEKHG1 CECR2 LMTK3 SLC52A1 MTCL2 AEBP2 CUX2 ABCA6 PRX ABCC11 VWDE PRAM1 TIAM1 RIMBP3C TOM1 PLPPR3 TRPM2 EIF4G1 SIRT1 ADGB HNRNPUL2 PREX2 MYO5B DNMBP ZNF777 POGZ VGF CSRNP3 CFAP65 THEMIS SCAF11 ADCY10 NLRP1 KATNIP TMEM131L SHROOM2 CLTC SNAPC4 EHMT2 ASXL2 LRRC7 RB1CC1 PIK3C2B URB2 BLTP3A MAST1 BICRA MROH2A NOS1 PPARGC1B MYOM2 XIRP1 NCOA1 ZFYVE9 HNRNPM TRIM52 ROBO2 NEUROD1 RGL3 IQGAP2 SPHKAP SUPT5H CAMSAP2 CASKIN1 RANGAP1 MBD5 EEA1 RIMS2 RICTOR PROSER2 GCC2 SHROOM4 CCDC18 CPS1 FGD5 PEG3 NCOA2 ARMH4 WASHC2C ATAD2B SIGLEC1 PIP4K2B A2M ZNF608 ADGRB3 NACAD FAM9A EFCAB5 RAPGEF6 CCDC88B KIF21A POLR1A ADAMTSL3 WDR97 UBR1 DHX57 ATP7A ROCK1 CARMIL2 CHD2 SLAIN2 SYNJ2 RSF1 PKD2 TOPBP1 SLC26A8 RIMS1 AGL LRRIQ1 CEMIP2 CCNB3 NEO1 FBXO31 MAPKBP1 UBTF ZFYVE16 MAGI3 STAG3 RAPGEF2 PTPRU MET IFT172 CAMSAP1 EID1 TTBK1 SHANK2 PLCH2 TMEM94 FHOD3 IQGAP3 AFAP1 AKNA KIF15 TRIM26 DAPK1 KDM5A TMEM132E TRAPPC8 SCRIB THOC2 ILDR1 CERK HECW2 RRBP1 ARID3C DUOX2 CHIC2 HRC APLP2 SLIT1 ABCC8 ESF1 LAMC3 DIPK1C NPM1 PREX1 YTHDC2 KIF21B BTBD8 PTPRT CROCC2 NWD1 FOXD1 FMN1 CDK11A ANKLE2 LTK UBAP1L SLC4A1AP DISP1 ADGRL3 C14orf93 TRH ADAMTS12 EPRS1 SYCP2 CCDC180 EFCAB6 CHIC1 NEXMIF GRIN2B DNAJC5 TUT4 A2ML1 SIPA1L2 CHMP7 MADD KDM5B ARHGEF12 ARHGAP35 MROH1 ANKRD30B TRO PLA2R1 SPATA31D1 TNR ZNF518A ABCA8 PDS5B ABCC5 NCOA3 ATP1B4 PTPN23 SMARCA4 GRWD1 SHOC1 GEMIN5 MYO3A BCAN RIMBP3 CDC42BPA DMRT2 NPAT ARHGAP31 MLEC KCNH8 NEURL4 CFAP43 TOP2A SYNJ1 GRIN2A DCAF8L2 CFAP70 TCOF1 BRINP3 KANK1 PRG4 MYOM3 MRC2 CLIP1 DRC8 KDM5C ANKRD30A KIF14 ERCC6L2 PLEKHH1 ARID4B NCKAP5L OSCAR ITGAE ZNF326 PZP ATF3 GGT6 DISP3 FANCA ITSN2 KIF1B MIA2 ZC3H13 SCAPER PABPN1 JPH4 GOLGA3 DCAF1 ABCC2 CARMIL1 TRIM41 WIZ ABCC10 ARHGEF5 DNAJC5B UGGT1 SPATA31E1 CEP170 TSPY4 UNC13B LTBP4 HSPA1L ABCA10 ADGRL2 PLXNC1 PTPRG AQR EIF4G3 SUPT6H ERCC6 NCAPD3 SAMD9L KIAA0586 DNMT1 IQGAP1 ANKRD50 FAM135A UGGT2 ACIN1 CTTNBP2 NAIP TECPR2 CEBPA CADPS CEP164 CNTLN NRXN1 DIP2A HFM1 MPHOSPH9 ERBIN ARHGAP23 NUP155 RSPH4A MYO15B MSH6 CUL7 FAM135B HDGF PPP1R15A CFTR MAP3K4 CEP152 BAZ1A PPRC1 CYB5R5 CUX1 CC2D2A

Column: mmc3.xlsx-AL031595_3-Prediction_catRAPID
Caption: Supplementary data 3
Genes (486): MRS2 GOLGA6L22 STAC3 GORAB RASSF8 SLC26A8 SAFB2 TEF CCDC9 NEFM TSPYL4 CEP89 CCDC88B EIF4G1 RAD21 PDS5B TBC1D2B SPAG9 TAF7L FHOD3 TMC1 IRX6 CUX2 MSH5 RALYL DAXX NPHP1 HDAC5 PMFBP1 LOC102724594 APLP2 KTN1 MYCN EVC2 NUTM2G SAFB TXNDC2 RGL3 WRN JPH4 PRG4 PPM1F DRC7 TERF2IP MS4A1 STAG3 DIAPH1 VGF RTL5 ARX LMOD3 CCDC180 RBM42 RBM33 NOL10 SYTL4 MYT1 TMOD2 SMC4 FAM177B PTPRG WDHD1 CEP164 ELL2 WWC2 ABCC8 CENPB EIF5B DCAF8L1 RALBP1 DCAF11 RAPGEF4 POLD1 WASHC2A SIN3A HSP90AB1 AMPH DCAF8 P3H3 ERICH6 ANP32B BAZ1A GGT6 TPM4 NUTM2F EHMT2 DRC8 TPM3 RANGAP1 TSR1 TTC5 GTF2E1 U2AF1 CPAP GOLGA6L4 MTMR7 NBPF14 KLHL34 NEUROD1 GOLGA6L2 CWC22 OS9 ZBTB4 CHMP4A ZSCAN29 DIAPH3 CHIC1 FGD1 DHX57 AK7 PDE4C HAP1 ATP1B4 CHMP7 HMGB2 MPHOSPH8 AIMP1 DMRT2 EVA1C MEX3C IBSP CC2D1B KNSTRN CLIP1 SART3 PPM1G FAM9B PLEKHO1 FHAD1 DDX54 NRDC NACAD FAM50A CFAP53 BCL11B TRAK1 ESCO1 NPM2 NUCLEOLIN ZBTB47 TIMELESS MIA2 CARMIL1 PLPPR3 POGK DHX16 RGS3 TOM1L2 PPP1R15A PPP6R1 CCDC27 XPC CCDC136 STK26 SETD5 CCNB3 RILPL2 G3BP1 KIF6 CFDP1 DNTTIP2 CARD11 TRIM34 CHMP3 AMER1 CPLX2 APP SPRYD3 NEFL SLC3A2 CABP4 NBPF8 WASHC4 CCDC146 ITGAE TPD52L1 TMF1 ABCF1 TOMM22 MYT1L ERCC6 TRIM6-TRIM34 KIF3A WASHC2C ARID3C CDK11A CGNL1 FBLN2 SF3A1 IPO8 HTATSF1 POLR3GL ZNF316 KCNJ4 SENP3 SALL2 DNAI7 NECTIN2 SPG7 EIF3A IK STARD3NL WDR43 BICDL1 KIAA2012 TMEM132A CARMIL2 NUTM2E GNL2 RB1CC1 GPATCH3 ZNF326 CHAF1A ANP32E NUTM2B DIPK1C TULP1 DNAI4 ANO8 STK31 ROCK2 PHF23 TTLL12 THEMIS CLSPN ESF1 LMOD2 CANX GOLGA6L6 CECR2 HNRNPUL2 RSF1 MPHOSPH10 GRWD1 LAS1L CSRNP3 PTMA MINK1 GRM1 PABPN1 LRRFIP1 FAM9A HSP90B1 TTBK1 HNRNPM PRDM11 KIF3B GPRASP1 HNRNPU ADAMTS2 SHROOM4 TRDN NGLY1 TAT TRIM26 NOL8 NFXL1 PRM3 CEP162 DCAF8L2 RWDD1 AKAP17A TMEM87A NLRP6 BAZ1B NOC3L SUPT5H ZBTB7C FMN1 PPP4R2 CFAP44 ABCC9 RUFY2 TSPY10 CHGA CT47A1 FANCD2 PANK3 TRIM41 TRIM44 TPRN SRPK2 CRACD TRIM52 BRMS1 STRN4 HDGFL2 DNAAF8 CPLX1 ZNF530 AQR TSPY4 UBTF HMMR NUTM2A SUPT16H COG3 CCAR1 PAK3 EID1 L1TD1 CHMP4C RIC3 MTHFS CNKSR2 RAPGEF2 PCGF6 NBR1 CADPS PROSER2 HDGF EEA1 CDCA8 APBB1 TUT7 BECN1 PAF1 SYAP1 GOLGA2 ZNF652 MCTP1 GNL3L NPM1 NISCH ZEB1 SMARCA2 ITPRIP ARMH4 MYO15B USP35 PPP1R1B KANK1 FTSJ3 TCEAL9 AMOTL1 YTHDC1 LTV1 MARCHF6 TONSL UPF2 U2SURP CCDC43 PIP4K2B CCDC144A SCRIB ERICH2 NOAZFP TNIK RIGI BCL11A RRP7A RBM5 TAOK2 ST20-MTHFS FBXO3 SUGP2 UBAP1L FKBP8 CALD1 TCERG1 MLEC SAMD1 EIF4G2 PLIN1 SLC4A1AP PLEKHG5 FYB1 ISY1 FRAT1 KIF16B CYB5R5 GAPVD1 DDRGK1 C9orf78 CABP2 FBXW7 OSCAR ANKLE2 CTDP1 NLRP2 HSCB BCAN ZNF777 ANP32A TOM1 CCER1 PAXIP1 TDRD9 CCDC18 PLEKHD1 PLCB2 BEGAIN CREBRF IFIT2 DDX10 MPHOSPH9 SYNE3 EIF2S2 FKBP5 ARID4B NLRP13 NUDC HIRIP3 HSPA5 MTUS2 MCC ATP2B2 TNNT2 IFFO2 CNNM1 NAP1L2 ARHGAP35 HRC RTF1 SLC4A3 PKD2 SCAF1 PDE3B DCAF1 ABTB2 FAM184A NEXN UACA NUP155 ERICH6B KIF27 GAS2L2 SLC4A10 ACIN1 HSP90AA1 CDK11B RPGR MAPK8IP3 PNN PES1 SOX12 KRI1 CLSTN1 CHMP4B PPARGC1B R3HCC1 NUTM2D KDM2A SLC24A1 VPS37D TRIM29 SPDYE4 NGDN TRH CNGB1 SMG6 GTF3C3 POGZ NEUROD6 WWC1 CSPP1 NEUROD2 FOXD1 ANKRD30A AEBP2 TPM2 C1orf141 FRAT2 CHIC2 NGEF PELP1 NCBP3 CCDC47 ODF2 ZPR1 TMX4 UTP3 MTCL2 SF3B2 ATF3 CLEC11A GOLGA3 B4GALNT3 IFT38 RSPH4A PSME1 UTP25 VPS53 MORC1 KCNH8 CCDC34

Column: mmc3.xlsx-AC051619_8-Prediction_catRAPID
Caption: Supplementary data 3
Genes (492): UNC13B EIF2AK4 FBLN2 CYB5R5 CFAP418 ADCY10 DUOX2 ARID4B CEP164 KDM5A GEMIN5 ATP10B LRP6 GRIN2B ALK TMEM131L XPC MYO3A BLTP3A LRRC59 SMARCA2 VWDE KDM6B CAMSAP1 BAZ1A DNMBP MYO15B RAPGEF6 ZNF335 MET NAIP CDK11A HSPA2 CCDC18 RICTOR SLC4A1AP EIF4G1 CERK MROH2B NPAT FOXD1 LRRIQ1 MED14 ARMH4 STAG3 KIDINS220 IQGAP2 PTPRM TEX14 DCC PREX1 TCOF1 NUTM2A ROCK1 KDM4F PRDM15 PZP CEMIP2 CFAP65 TDRD9 LMTK2 ITSN2 RPGRIP1L JPH4 DEPDC5 BIVM-ERCC5 HNRNPUL2 ABCC3 URB2 EPRS1 ADGB MEX3C IGF1R DISP1 CDC42BPB YEATS2 MADD SAMD9 NES NISCH PABPN1 GOLGA3 SOCS7 TMEM132E PLEKHH2 ABCC8 HECW1 LRRC9 SCAPER CC2D2A NHSL1 ILDR2 RAPGEF3 SCAF1 MTUS2 BCAN IQSEC2 SCRIB DROSHA GPATCH8 CEP170B SYCP2 TSPY10 ATP7A PIK3R4 TTBK1 DIP2B ABCA6 PLEKHD1 CHIC2 CHD1 WASHC2C MYO5C EID1 PRX FANCD2 NUTM2D ADAMTS12 ERCC6L2 CEP170 CDK13 BICRA APLP2 MLEC NKTR NPHP4 ERCC6 SCAF11 UNC13A MAP3K1 CTTNBP2 RAD54L2 NPM1 HMGXB3 TOP2A WDR62 SUPT6H FBXO31 PHF23 CFTR CSRNP3 STK26 KDM5D TOP2B ABCC10 DENND4B ATP1B4 ZC3H13 PLA2R1 TSPY4 ERICH3 RIMS1 SIGLEC1 FANCA KDM5C FAM50A KIF3B GRWD1 SPAG9 ADAMTS2 SYNM KIAA0586 ADAMTS13 TRAPPC8 FHAD1 CHIC1 RSPH4A ARID3C CLTC STRC GLI2 PRDM2 ABCA9 DIPK1C CLASP1 NCOA1 MAGI2 SIPA1L2 DIP2A CHD2 SETBP1 KIF1B FGD6 SYNJ2 ZNF777 UACA ANKLE2 NCKAP5L TNIK TRO CFAP74 MAGI3 CCDC141 CUL7 RERE P3H3 KDM5B MYOM3 ATAD2B LTK FAM135B GRIN2A AEBP2 MRC2 NEXMIF NUTM2F FRMPD1 SPHKAP FAM135A NCAPD3 AFF2 WAPL SPATA31A6 LMTK3 KCNH8 ABCC9 PLEKHG1 NLRP1 PKD2 ZFYVE9 CNTLN TMEM94 MST1R DCAF8L2 DRC8 THEMIS ADGRF5 PTPRT CLTCL1 TBX22 GCC2 KIF21B CUX2 VPS8 PIP4K2B CEP162 DNAJC5B RUSC2 TUT7 ROBO2 ARHGEF5 ATF3 CCNB3 FHOD3 NUTM2B MYT1L MAPKBP1 ARHGEF11 SNAPC4 LAMC3 PLB1 INO80 A2ML1 DHX29 SETD5 ADGRL1 CFAP43 ZFYVE16 ERBIN TXNDC2 WDR97 CHMP7 SMARCA4 NEURL4 TRH PTPN23 FBXO41 ANKRD30A GGT6 ADGRL2 SUPT5H SHROOM4 BRINP3 ZMYM4 PTPRK KCNA6 CCDC88B MROH1 PROSER2 ARHGAP31 IDI1 BLTP3B BCORL1 NOS1 CARMIL2 ARHGAP23 ABCC2 ITGAE C1orf167 SLAIN2 TET3 SAMD9L PHLDB1 ADAMTSL3 MBD5 A2M PRG4 CADPS NUTM2E QTRT2 KATNIP ANKRD50 KANK4 ABCC1 PPP1R15A TRIM52 RIMS2 AGL LTBP4 FYCO1 ARHGAP35 MPHOSPH9 DMRT2 TSPOAP1 UBR1 PPRC1 CLIP1 ABCA8 PTCH1 PPP6R1 RIMBP3 PTPRG PHLPP1 TRIM41 ZNF608 JCAD EHMT2 ARHGAP5 PPL PREX2 TOPBP1 RANGAP1 LRRC7 CARMIL1 PDS5B C19orf44 HECW2 HNRNPM ARAP1 TRPM2 HDGF POLR1A HSPA1L MAST1 SETD1B OSCAR NUP153 DIP2C CAMSAP2 ASXL2 ARHGEF12 WDR7 NUP155 ATP10A KIF21A HFM1 NALCN KANK1 DNMT1 KIF15 RIMBP3B SENP3 MSH6 XIRP1 XRN1 DISP3 UBTF COL17A1 CEBPA COL16A1 ROBO1 GAPVD1 MLH3 NCOA2 PTPRU ZNF326 RXRB POLA1 CPS1 DAPK1 TOM1 SHANK2 CDC42BPA DNAJC5 CECR2 VGF EFCAB5 ASXL1 RGL3 NRXN3 SPATA31D1 NACAD DCAF1 ABCC5 SKIC3 FGD5 PCF11 MROH2A PIK3C2B ORAI2 TIAM1 UPF1 UGGT1 UBAP1L TNR IFT140 IQGAP1 ZNF644 ADGRB3 ADGRL3 SHOC1 CHGA PLXNC1 AKNA MTCL2 CCDC180 TUT4 AQR CUX1 RRBP1 RBM33 THOC2 ABCA5 NWD1 UGGT2 KIF14 ESF1 RNF17 ILDR1 AHDC1 MED1 KIF27 RGS17 PLPPR3 SLC26A8 SETD1A KIF13A SHPRH RSF1 RIMBP3C ZNF142 BTBD8 DDX17 PNPLA6 AMOTL2 ARHGEF40 NUP160 ZNF772 TARBP1 FMN1 CASKIN1 RPRD2 SLIT1 MIA2 EEA1 EIF4G3 PEG3 RB1CC1 ABCF1 C3 ZNF518A WIZ SHROOM2 WRN SYNJ1 PPARGC1B EHBP1L1 PBRM1 CROCC2 ARAP3 FAM9A NGLY1 MAGI1 RAPGEF2 PLCH2 MYO5B IQGAP3 AFAP1 ZMYM3 POGZ EFCAB6 SLC52A1 CFDP1 MAP3K4 ABCA10 NCOA3 CEP152 BAZ1B POTEA CADPS2 CD109 NEO1
